Paper: PMC3119052
Gene lists read by software from the paper's tables and supplementary files (Rummagene). Names were converted to human gene symbols, whatever the organism studied; row order is not kept.

Column: pone.0021249.s006.doc-0-Gene_Symbols
Caption: down-regulated 277 genes by a five-fold difference compared to cells transfected with scrambled sequences (**Tables S3A–B**)  Human gene/transcript changes in miR-145 transfected HCE cells, compared to scrambled sequences.(DOC)  Click here for additional data file
Genes (296): ABCD2, ACE, ACE2, ACSM1, ACTG2, ACTL7B, ACTN2, ADGRA3, AGXT2, AIF1, AIM2, ALOX15, APOBR, APOH, AQP7, ARL10, ATP10A, ATP2A3, ATP8B4, ATRNL1, AXIN2, B3GALT5, BANF2, BATF2, BCOR, BHLHE22, BST2, BTK, BTNL9, C1QL2, C1QTNF9, C1S, CALN1, CAMK1G, CARD18, CCDC54, CCL26, CCL3L3, CCL4, CCL5, CD160, CD34, CD38, CD8B, CDC50B, CDH23, CDH5, CELF5, CFAP100, CFB, CFH, CGB1, CH25H, CHDH, CLDN14, CLDN8, COL2A1, CP, CSAG1, CSAG2, CSF2RA, CSN2, CTNNA2, CTSS, CTXN2, CXCL10, CXCL11, CYCS, CYP2A7, CYP46A1, CYP4A11, CYP4X1, DCSTAMP, DCX, DDX60L, DHX58, DIO2, DISP3, DNAJA4, DTX3L, DYNC1I1, ECE2, EFS, EPSTI1, ERN2, ERVW-1, ETV7, F2, F7, FAM131A, FAM135B, FCAR, FGA, FGF1, FLT4, FTMT, GAS2L2, GATA1, GBP1, GBP4, GBP5, GDF2, GDF7, GFRA2, GIMAP2, GIMAP5, GLT1D1, GNAT1, GPR26, GREM2, GZMA, H4C16, HBE1, HCAR3, HDAC9, HLA-DQA1, HOXD13, HOXD4, HS6ST3, HSH2D, IDO1, IFI35, IFI44, IFI44L, IFI6, IFIH1, IFIT1, IFITM1, IFITM2, IFITM3, IFNB1, IFNL1, IFNL2, IFNL3, IL36A, IL3RA, IL4I1, IL5RA, INSRR, IRF7, ISG15, ITIH6, ITLN1, ITSN1, JADE3, KBTBD3, KCNA5, KCNT1, KLHDC7B, KLK1, KLK13, KLRD1, KNG1, KRT14, KRT17, KRTAP13-3, L3MBTL4, LAMP3, LANCL2, LENEP, LGALS9, LGALS9C, LONRF1, LRFN1, LRRC55, LRRTM2, MAP1LC3C, MAP4K1, MEOX1, MIA2, MLANA, MMP13, MOBP, MX1, MX2, MYCT1, MYH6, NADSYN1, NAT8, NCF1, NECAB1, NELFA, NFAM1, NKX2-1, NLGN4Y, NLRP12, NLRP4, NMI, NPBWR2, NPPB, NPR1, NPTX2, NPY5R, OAS1, OAS2, OAS3, OLR1, OR2J2, OR2S2, OR4N4, OR51B2, OR51E2, OR8D2, OR8J1, P2RY12, PADI4, PARP9, PCDH11Y, PCDH12, PGA3, PIP, PIWIL2, PKHD1, PLA2G2A, PLAAT2, PLAC9, PLD4, PLSCR1, PODN, PPP1R16B, PPP1R1A, PRAMEF8, PRND, PROX1, PRRX1, PRSS21, PSD, PTPRZ1, PURG, RANBP3, RASGRP3, RFX4, RGS1, RNF183, RPS4Y2, RSAD2, RTP4, SAMD9L, SCGN, SCN2B, SELENBP1, SH2D1A, SLC15A2, SLC15A3, SLC22A24, SLC2A2, SLC4A11, SLC7A13, SLC8A2, SLC9B1, SLC9C2, SLCO1A2, SNTB1, SNX20, SOX2, SOX3, SPARCL1, SPINK5, SPRR2G, SSTR5, ST8SIA4, STAT1, TAAR6, TAC3, TAS2R3, TAS2R40, TCF15, TENT5D, TLR3, TMEM132B, TMEM140, TMEM232, TMPRSS12, TNFRSF10D, TNFSF10, TRARG1, TRIM22, TRIM9, TRIOBP, TUBB1, UBD, UMODL1, UROC1, USP18, USP26, VEGFD, VIT, WNT1, XAF1, ZBP1, ZBTB32, ZCCHC13, ZNF333, ZNF483, ZNF510, ZNF683

Column: pone.0021249.s006.doc-1-CETP
Genes (269): ABO, ACSM2B, ADAMTS14, ADAMTS6, ADAMTS8, ADAMTSL3, ADPRH, AHNAK, ALPI, AMER3, ANGPT4, ANKRD31, ANXA13, APCS, APLF, AR, ARG1, ARHGEF17, ARHGEF28, ARR3, ART1, ASB4, ATCAY, ATOH8, ATP10A, B4GALNT3, BEST1, BFSP2, BMX, BPIFB2, C2, CACNA2D4, CACNG7, CADM4, CALML6, CCL7, CD300A, CD37, CD8B, CDH6, CEBPA, CELA2A, CELF4, CFAP70, CKMT2, CNR2, COG6, COL15A1, CPXCR1, CRTAM, CXCL6, CYP4F11, DEFB119, DLC1, DMRT3, DNAH5, DNAH9, DRD1, DSEL, DYNLT2, EDDM3B, EFHC2, EFNA2, ELF5, EML6, EN1, EPB41L4B, EPHA7, EPPIN, ERBB2, F9, FAM107A, FAM149A, FAM90A1, FASLG, FBXW2, FCGR2B, FCRLA, FERD3L, FERMT1, FGF14, FGF9, FHAD1, FLG, FLOT2, FLRT1, FOXJ1, FXYD1, GABRG1, GALNT9, GARIN2, GBX1, GCG, GFRA1, GIP, GOT1L1, GPR35, GPR65, GPR78, GRAMD2A, GSTT1, GUCY2C, H1-1, H2BC21, H4C2, H4C4, HAPLN4, HHATL, HIGD1B, HLA-DPB1, HLA-DQA1, HOXC4, HTR3A, HTR6, HYDIN, IFT57, IGFALS, IL1RAPL2, IP6K3, ITGA9, ITGAX, KAT6B, KATNAL2, KCNAB3, KCNMA1, KCNMB2, KCNN3, KCNV1, KDM6B, KIR3DL2, KLHL30, KRT2, KRTAP8-1, LCN12, LCN6, LEUTX, LILRA5, LOXL4, LPIN2, LRCH1, LRFN5, LRRTM4, LY6H, LYZ, MAGEB2, MAGEC2, MC5R, MCF2L, MLEC, MLLT6, MMRN1, MOV10L1, MRGPRX4, MS4A5, MUC5B, MYBPH, MYO1G, MYOZ1, MYOZ2, MYRIP, NAF1, NAP1L2, NCAM1, NFATC2, NGB, NLN, NLRP13, NLRP14, NLRP7, NPAS4, NPHS2, NR5A2, NUDT10, OR2T8, OR51B4, PATE1, PBOV1, PCDHB12, PCDHGC5, PCSK6, PDE6G, PDGFRA, PDK3, PDLIM2, PDYN, PDZRN4, PFKFB1, PHC2, PHOSPHO1, PIAS3, PKHD1, PKHD1L1, PLEKHG4B, PLPPR5, PNLIP, PNMA2, POF1B, POTED, PPBP, PPEF2, PPP1R14D, PRPH2, PSCA, PSIP1, RASSF6, RAX, RECQL, REG4, RFX4, RGR, RHOJ, RYR1, SAP130, SCN10A, SCN7A, SCNN1G, SEMA3E, SEMG1, SERPINE3, SFTPA1, SGCD, SH2D4B, SH2D5, SH2D6, SLA2, SLAMF1, SLC12A1, SLC35F1, SLC35G1, SLC36A2, SLC6A20, SOST, SOX5, SPON1, SST, ST6GAL1, SYN1, SYT11, TAC1, TAS2R42, TAS2R8, TBC1D21, TBR1, TBX15, TDRD5, TENM2, THAP6, TIGIT, TMEM71, TNN, TNXB, TRHDE, TSPAN32, TTC28, TTC29, TTLL6, UGT2B4, UNC13A, UNC45B, VSIG4, WBP2NL, WFDC10A, XCL2, ZIC5, ZNF417, ZNF711, ZPBP2, ZSCAN10, ZSCAN4
